Paper: PMC9191908
Source: Rummagene, which extracts columns of genes from supplementary tables. Genes are given as human symbols even where the study used another organism, and not in the table's order.

Column: CTM2-12-e899-s001.docx-2-Genesymbol
Caption: measured in nasopharyngeal swab specimens from patients with severe, non‐severe COVID‐19 and controls (Table **S1**)  Table S1. Patients’ characteristicsTable S2. Confusion matrix for prediction of COVID‐19 severity from miRNA expression with linear discriminant analysisTable S3. Target genesTable S4. GO biological processesTable S5. GO molecular functionsTable S6. miRDB prediction of miRNAs binding to SARS‐CoV‐2 genome  Click here for additional data file
Genes (95): ABI2 ABL2 ACVR2A AKT3 AMMECR1L ANKRD33B AP2B1 ARID3A ATL2 ATP2B1 ATXN1 ATXN7L3B B4GALT1 BCL2 BCL7A BLTP3A BTG2 BTRC CALU CAMSAP2 CAPZA2 CCDC88C CCND3 CCNT2 CDC27 CDC37L1 CDC42SE2 CDS2 CELSR3 CHEK1 CLSPN DDOST DNMT3A DOCK3 DR1 ENTPD7 ETS1 FOXK1 GPATCH8 HIGD1A IPO7 KDM4B KIF3B KLF13 LFNG LIFR LRRFIP2 LSM11 MIB1 MORC2 NFIB PAG1 PANK1 PCMT1 PEDS1-UBE2V1 PHKA1 PIP4P1 PLEKHA1 POU2F1 PSMD7 QKI RAB21 RASSF8 RBBP6 RLIM RND3 RNF138 RPS6KA3 RUNX1T1 SBNO1 SEC24A SH3BP5L SLC25A22 SLC2A3 SLC39A9 SMURF1 SOX11 SPTLC1 STAT3 STOX2 STXBP1 SYNJ1 TAOK1 TGFBR3 TRAF6 TRAM1 TRIM33 TRPS1 UBE2V1 UBE4A WEE1 YTHDC1 ZDHHC9 ZFAND5 ZMAT3
